Paper: PMC5062579
Source: Rummagene, which extracts columns of genes from supplementary tables. Genes are given as human symbols even where the study used another organism, and not in the table's order.

Column: supp_ddw061_ddw061supp_table5.txt--ENSG00000196436
Caption: Supplementary Data
Genes (147): METTL27, TAPBPL, GSTM1, HLA-DRB5, CHST3, PDPR, SYT15, SH2D4A, HLA-G, CCDC144A, TMEM204, GIPR, RASSF4, SMN2, POFUT3, THNSL2, SNX7, OGDHL, GOLGA8B, TSPAN32, NUDT14, FFAR1, ZNF695, HLA-DQA1, HUNK, ASAH2, RHD, CCHCR1, SLC25A41, ZSCAN23, DHX58, ST3GAL4, SRD5A3, SH3TC1, CCDC74B, XKR9, ARHGEF35, SERF1B, FAM53A, TUBA8, SCD5, BTN3A2, RPL9, LRRC37A, SIRAL2, SERPINB10, PRKD1, SLC44A5, IFITM2, ZFP57, SMN1, DSP, CTSK, XRRA1, HSPA12B, OR52N4, RGPD8, CTSC, ACOT1, ANKDD1A, TACC1, ZNF257, LRRIQ3, RSPH1, PNMA8A, PLEKHA1, NMRAL1, ENPP7, ZFAT, DPYSL4, DNAJC15, ERAP2, TTC28, NUDT2, ACCS, NPIPB15, DEPP1, MUC20, MAG, CCDC17, CBLN3, FAM167A, HLA-DQB1, GCNT4, ZNF502, NOC3L, PLA2G4C, DEGS2, NPIPA9, C11orf21, KCNK10, TRIM14, CALHM6, PEX6, HEPHL1, ICA1L, ZNF155, NDUFV3, MFHAS1, NPIPA5, NOMO3, SNX32, RBMS2, C1QL3, MDGA1, POLR2J2, CNTNAP4, B4GALNT3, RBKS, CATSPERG, ATG10, SLC5A11, HLA-DQA2, TOP3B, RECQL, AGAP4, NID2, OAS3, PGM2L1, NPIPA8, DIXDC1, MTARC2, SPRYD7, SYT9, SLFN5, C6orf52, LCA5, NBPF3, POMZP3, REP15, MYCBPAP, HLA-DQB2, C1orf115, UGT2B15, LRRC37A2, NTNG1, MTARC1, CCDC74A, UGT2B17, DEUP1, HLA-DRB1, MAGI3, GBP7, COL24A1, SPATA20, TMEM200A, CPA4

Column: supp_ddw061_ddw061supp_table4.txt--ENSG00000002587
Caption: Supplementary Data
Genes (2184): CNDP2, PLCL1, AMIGO1, GRK4, ZNF302, TPBG, RNFT1, DNAH17, PFN4, SERPINA1, C3orf70, SERINC2, ZNF749, TMEM163, SLC10A2, ARHGEF19, LOC400499, NCR2, EBLN2, MSH3, KL, SPRYD7, BBS2, DBNDD1, MFHAS1, SERPINB9, ARHGAP44, DAAM1, TLR10, COPG2, CD27, TM4SF19, CCS, ELP5, INPP1, GSTM2, DDO, HSD17B7, MRE11, SMCO4, CARS2, SMPDL3B, BAIAP2, ANKK1, CCDC78, PGP, SPICE1, CA4, NT5C3B, SPACA3, ALDH16A1, GLYATL2, PHC1, ERICH3, UNC13A, COL24A1, KCTD10, CRYBG3, RMDN2, AMPD3, NPIPB2, IL32, OR5K4, NUDT12, TPTE2, SLC2A8, L3HYPDH, C8orf33, PRDM15, MAGI3, TSPAN4, IPO8, NPIPA8, DUS3L, NTPCR, ALG8, RBM20, DCAF4, GGA2, ACTMAP, TRPV3, CSTB, DHX32, ZNF419, FAAP100, GIMAP4, PHLPP1, LSMEM1, MMD, SGCA, CAPN11, SLC12A9, MYLK2, RGS13, PITPNM3, FAM174B, SH3PXD2B, SF3A2, ZNF470, NUDT14, MANBA, PHYHD1, ZCCHC14, ADGRE1, TSKS, OR2T3, SSR3, AMPH, FAM194C, SCUBE2, RUFY1, MROH6, TTC3, MYO1B, XRCC3, SAMD14, SIRPB1, ASL, POMGNT2, ITGAD, SPOCK2, TMEM178A, CACFD1, ZNF772, IRAG2, POMZP3, FBXO2, TUBB4A, NCAM1, SDHAF2, ZNF835, SRD5A3, HLA-DOA, SCD5, ICA1L, SLC17A5, CYREN, SLC66A3, ASRGL1, IL6R, SLC29A3, ARRB1, ADAMTS7, MXI1, LRP2BP, NBPF3, GLUL, FCRL3, GPRC5C, GPR146, EAF2, IGSF22, FBLN5, UNC13B, MYRF, TSHZ1, ENOSF1, GLIS3, RIC3, GTF2H2, LIAT1, BTBD19, RHD, XPC, IL19, SMN1, NPRL3, PRPSAP2, ADAP2, CR1, S100A13, UROS, LEKR1, TMEM237, FRMD4A, IMPA1, C1QTNF9B, BIK, HHEX, UBXN2B, HLA-DMA, LIPC, HSF2BP, DIXDC1, GSDMB, SYK, KRTAP5-9, SCIN, DCTN5, EPB41L5, HOXB2, P2RY11, SLC2A9, TAS2R43, RPL15, KREMEN2, GIMAP6, ANKRD54, HNF4G, ACTN1, CALD1, TEKT5, CFAP20DC, FRAT1, RMI2, LDAH, FAM153A, VAMP1, SPX, DSG2, CXCL10, TSG101, BTN3A2, PGLYRP3, GBP4, MOCS1, KNOP1, C1orf115, CCNYL1, ITPRIPL1, TIAM2, ARHGEF2, RASA4, XKR4, PHYH, HACD1, GRAP2, ZMAT3, CYS1, DRC2, TFB2M, RBIS, EEF1AKMT2, NAAA, GPX7, LAD1, PDGFB, MYEOV, DOK6, MIXL1, COL16A1, CATSPERG, GOLGA8A, CCND1, ZNF471, CTNND2, RUMY4, FLYWCH2, COL13A1, LPAR6, NOS2, CAST, CEP85L, FKBP10, KATNAL1, TAS2R31, TTLL7, SHOX2, TRIM7, ZNF132, PRPF6, LEPR, SAA2, SLC25A39, PNP, SLC22A4, CEP162, PJVK, CNKSR3, RPL9, OAT, ZNF438, VN1R1, ATP1B1, ACYP1, GLT1D1, UPP1, RASSF4, CNTF, IL12B, CEP192, MT2A, IMMT, GRTP1, DNAJC15, WTIP, PHLDB2, LARS2, DTWD2, TSNARE1, RFC4, FOXRED1, ZNF607, PKDREJ, ZNF511, SCARB2, CHI3L2, ZNF320, PGAM1, METTL27, STX4, SPATA32, FAM228B, HIP1, NOSTRIN, SLC22A15, SYTL2, CROCC, CYP2S1, OXCT2, CST3, ZNF79, NPM2, ARHGEF4, PPA2, IL1R2, CASP3, RPS6KL1, FUT7, PIP4P2, GRIN3B, ELK4, LPAR3, SLC1A3, ARHGEF35, HLA-DRB5, MUTYH, EPG5, RARRES2, SNRNP25, SEMA6C, PALD1, ACSM1, TMC2, EEF1AKMT3, GABBR1, ENTR1, SERAC1, MRPL21, CBR4, FN3KRP, KANK1, TANC1, CFAP418, NSA2, ARSA, METTL26, ATP8B4, GSTM4, HUS1, RNF141, SMIM15, ZNF502, LYRM1, WDR81, ENPP7, DAP, FAHD2B, RUFY4, DNAAF8, C5AR1, LPIN2, CALHM6, RIPK1, NME7, SLC24A4, PPA1, STAMBPL1, GNRHR, DHX9, UAP1L1, IL1B, ACOT4, DGKI, GTF3C6, RGS2, ZFYVE19, GINM1, RIMS2, MEAF6, ANO5, PARD6G, ULK4, C3orf52, GPR176, ZNF215, PEX6, SIRAL2, BBS12, CNGA4, ECM1, ZSCAN23, MTUS2, C4orf33, TC2N, THOC3, LAMC1, APOBEC3H, ABHD4, HLCS, ACRV1, TYMP, CRACD, DYNC2I1, PRKCB, CCNA1, RGS5, SEMA4A, CHODL, PAH, DDX59, LIPN, VPS41, SEC31B, APOBEC3F, GPR161, INSL3, CARD9, CECR2, MAP3K2, PLAU, FES, IFITM3, TTC23, CBR1, BMP8B, ADI1, TRIM9, STARD5, PDE5A, ITPA, VASH2, LCT, EIF2B2, EXO1, RSPH3, NEO1, TMEM156, PMM1, HPF1, PRELID2, CPXM1, SLC23A3, USP48, IVL, ZBED8, EHD3, PGPEP1, MCM8, SLC18B1, HKDC1, SHANK2, TTYH2, FASTKD1, TRAPPC2L, AHI1, TMEM260, PSMG4, USP40, PHF14, IRAK2, SAG, GPR65, SPRYD4, DISC1, GSTM5, PTGR3, CPA4, UGT2B17, ATP10D, SUPT3H, MYO5A, SETD1A, ARHGAP24, NDUFV3, CCDC17, KCNK10, LYPD3, DNM3, TRPT1, RBM43, SGK1, FAM167A, GPD1L, ENDOG, IGF2R, TMOD1, ANXA2, DHX58, GPATCH2L, MAG, RAP1GAP2, ATP13A4, SPEF2, ZNF114, PLCB2, DSCAML1, SKIC3, PAQR6, RAPGEFL1, OTUB2, SESTD1, SPNS2, SERPINB10, SCNN1D, MAST4, PXDC1, PXT1, FYB1, PRR4, LZTS1, CENPC, ALMS1, CDC42EP5, RAB3IP, FZD1, UPK3B, CHPT1, ABCA7, VASH1, C1QTNF4, TRIM6, EFNA5, NMNAT3, FAAH, FAM117A, GAS2, RNF157, GCAT, ZFP82, MYLIP, NPIPB13, KIAA1217, ARFGEF3, CFAP126, DPYSL4, ZNF506, OR52N2, ZNF350, DIS3L, AURKC, ANKDD1B, PRRT1, TESC, OAS1, WWC1, DGKQ, EPSTI1, POGLUT3, GARNL3, RIMS3, UVSSA, RNF5, NIPAL2, ANKRD29, DAPK2, ACOT1, PILRB, PRR18, FGF2, PRKD1, PLTP, HSPA12B, GSKIP, DBN1, TTC12, RBKS, ZNG1A, APH1B, SORT1, DVL3, HLA-DQA1, APOLD1, CRACR2A, KBTBD11, C16orf96, MAN2B2, RNF32, SMN2, FARP2, PGD, IL16, SLC24A3, OR52N4, STEAP3, TK1, HLA-DQA2, GBP1, SLC35F1, TXK, SNX32, KLK1, EIF3C, SLFN11, ATOSA, CALHM2, FTSJ3, TEF, RHOV, ZNF584, AGAP6, LRRC61, AMZ1, ADGRD1, ITGB8, LYSMD2, ROBO3, GBP3, RASGRP1, IL12RB1, STXBP2, CFAP44, SLC4A5, PAQR7, KATNAL2, CEBPZ, NUCB1, NSF, RAB39A, DPF3, GAA, ZMYND12, SLC25A41, SLC26A1, REP15, TSPAN18, LDLRAP1, IQCB1, ELOVL7, THNSL2, KCNC1, TMEM51, KCTD1, LRRC8C, SETD9, ZCCHC4, CMBL, HMBS, MRTO4, FAM161B, POLR2B, PADI2, SLFN12L, GGCX, NEXN, CYP7B1, EDEM2, PACSIN2, CSF1R, POLRMT, USP45, ZNF155, HSPA4, CGREF1, POFUT3, ARL5B, TBC1D17, IFITM2, ZNF165, IL17RB, GADD45A, TSACC, DSP, RIMKLB, HCAR3, SLC25A34, JAKMIP1, NEB, NR5A2, ZNF391, CALB1, ANKRD13A, CCDC32, DDIT4L, NT5DC4, COPRS, GBP2, TNS1, MDK, WDCP, TUB, ADORA2B, ONECUT2, SUCLG2, RASGRF1, SLC16A14, BAK1, GCNT2, ZNF214, NDRG1, HOPX, TLR2, TMTC1, AGER, QDPR, PDLIM4, CD109, PAX8, ZNF154, SYT9, LRRC39, PSMB8, IRF5, TMPRSS3, CERKL, SIGLEC15, C1QTNF6, EDEM3, NXPE3, RAB31, GATB, GALNT18, RAD9B, APIP, B3GNT8, STK33, ZNF763, APOBEC3A, MT1E, ZNF415, DTX4, DDR1, C9orf152, CCR10, ATP2C2, SCAMP5, FBXO43, STON1, SCP2, HAGHL, RAB20, TLR4, ARL16, ACER3, PLEKHA2, OVOL1, DCBLD2, DOCK5, GPM6A, TNFRSF12A, WDR17, ST3GAL6, KCNMB4, RGS10, MLC1, SNX9, MYH3, METAP1D, HERC1, SLC22A5, LRRIQ4, NEUROG2, CCDC74A, PWWP2B, HACE1, ANTKMT, LLGL2, TIFA, POGLUT1, PRSS16, NIPSNAP3B, APOBEC3B, C19orf47, TRMT5, NT5DC2, PDZD8, NOMO3, MAP7, CRHR1, RAPGEF4, F13A1, CPEB1, CX3CL1, ARHGAP22, SRMS, CFD, FGF17, WFDC2, PKHD1L1, IQCK, HSBP1L1, JHY, MTG1, TSPAN3, GPX2, NAGA, NPPA, CKMT2, RGS17, SFXN2, C9orf72, PATJ, PLAGL2, NAPRT, B4GALNT3, SNCA, INHBA, CSF2RB, KCNAB3, FLNC, NPIPB15, AIF1, HPSE, NOS1, IL1RN, PGM2L1, SLC7A7, OR5H6, ALX3, TP53INP1, ILDR2, SLC35F2, C7orf25, SH2D4A, MAP4K1, FGD6, TREML2, NR2F2, CRYBG1, RAB3GAP2, IFT88, FAM3C, PPP1R15A, CD38, IL1R1, RBM44, CCZ1B, NFATC1, SIGIRR, TIMM10, PKD2, PANX1, TAPBPL, BCAS1, VANGL1, CYP4V2, NDUFA12, VAT1, FCGR2B, CASKIN2, TAT, HLX, CYFIP2, DGKE, GPCPD1, PHLDB3, SEMA5A, SERPINB8, RFLNB, GCNT4, ANKS6, TMBIM4, DDX11, TAP2, TGFBR3, SERPINF2, TMEM200A, VPREB3, KLF11, SERPINA9, TBCK, USP53, SSH3, DGLUCY, STEAP2, ANKRD7, WFIKKN1, ZNF695, SEC14L2, GSX2, IGFBP4, CFAP54, PODNL1, MYO5B, SERPINB6, SLC9A3, MYH7, FGD4, NDRG4, SERPINE2, KCNV2, SHMT1, MAN2B1, IL40, NPIPA5, HYAL4, ADAMTS16, TICAM1, FCGR2A, MGLL, TRIM14, ALOX5, KIAA1549L, BEND6, ROCK2, COMT, TRIM47, PDPR, KCND2, AKAP7, GGN, SMURF2, PRXL2C, ANKRD36, GDNF, PCGF3, CACNA1E, KLRG1, OLR1, POLE4, NPIPA9, AGAP4, ZFAT, SERINC5, PRUNE2, SMIM30, ZNF575, ENOX1, B3GALNT2, POLR1E, ZDBF2, XTBD1, GTPBP1, CCDC146, HLA-DQB1, CCR8, FSCN1, RAB15, MYOM2, EPRS1, MAPK12, PIGP, ACCS, NCKAP1, MRPL36, GYPE, ZNF77, PRDX2, KALRN, UGCG, SUMF1, ANKRD61, CCDC180, TTC24, ERC1, GALNT14, SPRED3, NUP88, KIF16B, PSTPIP1, TMEM45A, MBTPS1, ARHGAP33, ZNF879, ADGRG1, BEGAIN, IMMP2L, IDUA, FAM171A1, PPM1N, VNN2, SYCE1L, SSC4D, CEPT1, VKORC1L1, SLC25A16, APOBR, MYO1D, SYCP2L, GIPR, ANKRD26, NDUFAF8, RDH13, ATP6V1E2, PAM, RASA4B, TRAT1, GPR35, MICAL1, PLIN2, SLC25A29, TGFB3, LCE1E, NMRAL1, SETD4, NEMP2, MMRN1, IFIT1, ZNF429, CLEC12A, TAGLN, GPR63, SRBD1, ZNF331, GRIN2A, NPHP4, VSIG10, CNPY4, FLYWCH1, SPTLC2, ZFP28, PPCDC, ZNF257, ADAM19, DLGAP2, NT5C1A, PAQR8, CLIC6, CD300C, MAP1B, ANK1, ITIH5, CYP1B1, PRR5, TLX2, SPATC1, SDC4, TTYH3, ATP23, COA6, RPP40, ATG10, TIMP2, ENC1, PLIN4, PLK2, CKAP4, SLC2A14, SMURF1, TCTN2, TMEM106A, GALNT10, CDIP1, RECQL, SMIM18, EFCAB7, DUSP18, BRCA2, GSS, NUDT13, CLVS1, C5, TNS3, SEMA6A, CORT, NPTX1, YPEL4, ZNF682, REEP1, SYT17, MICA, LAMC2, DGCR6, EPB41L2, PMEPA1, ZNF605, ARHGEF3, PIK3C2B, GABRB2, PARD3, AEBP1, PHYHIP, MED19, SARDH, ORMDL3, ZNF774, RETREG1, PGAP6, SHROOM3, PM20D2, SMDT1, RAB38, TMEM80, RALGAPA1, TINAG, HCAR2, SLC27A5, TBCD, CCDC126, GGT1, STK11IP, LARP1B, SLC12A3, TMEM106B, MAP3K10, UBE3C, METTL18, BSPRY, MMP11, NDUFAF1, KAZN, CPLANE2, CFAP91, PLAAT3, TEAD2, CDHR5, RHBDL1, ZNF667, NTAQ1, HPCAL1, ZNF404, DNA2, ANKH, HPDL, PCYT1A, SRR, APOL4, CDC42BPA, UBA6, ATP13A2, NCKIPSD, ERAP2, C4A, HTR6, CAB39L, FBXL2, MPHOSPH6, HMGN1, GPR75, TMEM176A, SH2D2A, CDC50A, DZIP1, SP140, SORL1, CMC1, SAMSN1, TCF19, LIPI, SEL1L3, GPR160, PEX7, HOXB9, GIMAP5, ACAT1, LRWD1, RUBCNL, EBPL, XKR9, INO80C, LYG1, CHIT1, ADAMTS6, FAM234B, SOWAHC, TBC1D4, DRC3, PHF19, PLEKHH2, HDHD3, TMEM176B, MRPL14, TCAF2, PTGR1, KCNC3, ATF5, OGDHL, COL9A3, CARMIL1, EPHB2, FZD6, DOK7, THNSL1, ADAMTSL3, ACTR8, ZPBP2, SLC8A3, FMNL2, NR2F6, ITGB2, DENND2B, KLHDC1, MTARC2, RPH3AL, PRMT7, HLA-DQB2, NAALADL2, PRKCH, NID2, SLC12A6, TMEM52B, NLRP6, COQ2, MELTF, ICA1, EME2, SPNS1, KIAA1143, AZIN2, PNMA8A, IL12RB2, ST6GAL1, CHST4, MCF2L, CCDC62, SIDT1, AKAP1, MUC12, MGST1, GRHPR, LYSMD4, COL3A1, LRRC23, SHISA3, MUC20, KCTD19, TSGA10, CEP19, PLA2G4E, ZNF365, GATA3, CPSF1, ZNF208, PIK3R5, DPP4, SLC67A1, A2M, CAND2, PACC1, LYRM4, C1orf198, DMGDH, MS4A14, ABCG2, NNT, NIPAL4, CRAT, GABRA4, CYBRD1, KLHDC8B, WASHC2A, ALDH3A1, CTSC, EPB41L4B, EMC9, ZNF736, CD33, KCNK12, PTPRO, DBT, ITGB5, PLGRKT, ZNF205, CHCHD2, ACP6, ZNF253, SLC28A2, OR5H2, IGFLR1, ZNF793, MICB, MPP2, CNTNAP1, RICTOR, LILRA1, MTG2, JSRP1, ALDH3A2, SH3BGR, ITGAE, CDK5R1, GTF3C3, NOP53, HS3ST6, GPNMB, HSD17B12, KLHL35, CNTNAP4, MYLK3, ADRB2, GALC, TMA7, TSTD1, GPR150, DPYS, PDGFRL, MDGA1, NDUFB1, MRPL34, MICAL3, NPNT, ADAMTS14, VAMP5, ABHD6, CENPK, ZNF232, GAD1, ITGB1BP1, SH3TC1, KIAA1671, SLC5A11, CAT, SYNPO2, PLXNA2, TAF1B, NAIP, PPP1R3G, IL18R1, VIPR1, CDC26, KIAA1586, ALDH1A2, SMARCB1, TXNL4A, WDR31, MS4A7, STON2, PI4K2B, MTRF1L, MTHFS, IFNAR2-IL10RB, WWP2, SLC44A5, ALDH8A1, CRHR2, SLC37A1, QRSL1, MBOAT2, PTPN12, CPT1C, CPLANE1, SFMBT2, STMN3, RPA2, THEM4, UGDH, ZNF608, HLA-G, BLK, CAMK4, ALDH1L1, IMP4, RBMS2, KANSL1, CYP11A1, TRDMT1, AK9, ZNF100, CST7, LAMP3, FAM227B, IFNLR1, WDSUB1, IFIH1, C11orf21, SNAP29, MYO5C, CHI3L1, ASPA, CD302, DSC3, TRAPPC11, DSTYK, AKAP3, POU5F1, DEPDC7, SLC7A11, PCNX1, IFI27L2, ANKDD1A, BSCL2, NMD3, PRR15L, ADM, SLC15A2, TRIM31, TBX6, ZNF554, CENPU, EFHB, EIF4B, RIBC2, GIMAP8, ZFP3, KCNQ2, SLC25A40, DCAF8, TSLP, LY86, ANAPC13, PERP, TMEM132D, SPATA18, CYP2D6, CX3CR1, EPDR1, TOMM34, MICAL2, SLC9C1, MEIG1, STRC, ERAP1, CHRNE, ADCY1, NAA60, HIBADH, SMAP1, XRRA1, APBB2, KASH5, CDC16, CMKLR1, CTSF, APOBEC3D, BCKDHA, ZNF333, PTPRS, PIP5KL1, STOX1, ARHGAP9, ZDHHC14, ITSN1, LGR4, S100A10, HIBCH, PNLDC1, KIAA0825, WNT2B, AXIN2, PYHIN1, LANCL2, HEBP2, ZNF337, MRPS9, NPHP3, CCZ1, NOC3L, MEI1, ITPR2, GRAMD4, COCH, GBP7, FGFRL1, GAS6, CFL2, THBS3, IL18BP, PEX11G, DNASE1L3, PLXDC2, GRAMD1A, CARD16, TNS2, OLAH, AMT, N4BP2, ITPKC, DOCK9, EPS8L1, HLA-DPB1, POLQ, DSC2, JAM2, ALG6, OR2A7, C6orf163, NLRP2, ALS2, A4GALT, DUSP15, FAM167B, STIL, NT5DC3, ZFAND2A, CHST3, CEP43, CLHC1, ZNG1B, SLC23A2, IMPA2, TTC28, PROZ, LNP1, BTNL9, SAXO2, U2AF1L4, LCA5, ARL4C, ECHDC3, LIN52, GSTM1, GPR156, SERF1B, MLKL, ZC2HC1A, RNASEL, PLAC9, C17orf67, DEUP1, LILRA6, ZNF284, CCDC134, CLDN23, MOB3B, AXDND1, FILIP1, TSPAN10, MFSD6L, SLCO2B1, ADAT1, BTN2A2, OSBPL1A, PCNA, ASB16, LMF1, CHL1, LRP6, ADTRP, KCNAB1, PXK, BNIP5, GPR135, ACBD3, ST7L, RNF207, ZNF717, LRRC1, CD84, UGT2B15, SLC35A1, H3-3A, PRLR, MRPL54, PPP4R4, RGS6, CNOT6L, LAIR2, CEACAM21, SNTB1, CDH22, SERPINB1, GBP5, PWWP3A, STX8, CARD14, NCR3LG1, TRIM2, CCT8, S1PR4, MPV17L, PODXL, EOMES, SNTG2, INPP4B, FLCN, PRKCE, SLC10A5, PRIMPOL, PCBP3, HSPB7, NLRP14, NGFR, RBM6, C11orf65, CSTA, MYH15, CPPED1, AFDN, USP28, GPR183, JPH2, OVGP1, ZNF83, LGALS1, ZNF311, SPINT2, FGGY, IER3, CCDC122, COL5A3, LRRK2, FMOD, IL12A, EXOC3, P4HA2, TAS2R5, NCF4, DNAI3, TCP11L1, PCYOX1, SQOR, PPIL3, PDLIM3, NDFIP1, TSEN15, NBEAL1, SH2B2, CEND1, TNFSF11, CEP112, STYX, FRK, HDDC2, BMP8A, MB21D2, HACD2, ADAM15, TUBB6, NMRK1, TGFB1I1, LHFPL6, MRPL48, SHPK, WBP2NL, B3GALNT1, GUCA1B, NUTM2D, NLRP7, SLC18A2, PNKD, MYCBPAP, EFR3A, QPCT, ABRACL, CDC14B, SPATA20, FRA10AC1, PXMP2, STK17B, HEBP1, WNT3, GNB5, COLGALT2, RAPGEF5, LCA5L, TNFRSF10C, NUDT2, FAM221A, SMC1B, MYBPC2, SIGLEC16, COTL1, SEPTIN10, RIT1, RP1L1, PLEKHH1, DNAH8, LTBR, TGM1, IGHMBP2, RTKN, GIT1, ARHGAP25, ZBTB32, GDPD5, NQO2, CYB5A, JAKMIP2, MCM4, GSDME, SMC4, LILRB1, TMEM97, ZNF585B, KIFC3, TRAM2, ZNF831, INF2, AKAP6, RANBP2, ZNF334, CATSPERB, LIG4, TUBB2B, NT5E, PLPP1, DET1, ZSWIM4, COG6, PIWIL4, PILRA, DECR2, TVP23B, POC5, DOK4, ANKRD18A, L1TD1, USP44, FKBP9, JAZF1, SP110, COA4, PRODH, AGA, GGT7, ENTPD3, C1orf54, RALB, DGKD, POLM, NFATC4, ZFP57, LDHD, GNA12, STAT4, SYT15, POU2AF3, NAALAD2, RGL4, NPIPA1, NTN1, MAPK13, C5orf34, ABCA10, DPP7, ODAPH, UCHL1, THBS4, TYW3, HASPIN, DHFR, ENTPD1, SLC6A16, FAM107B, LRRIQ3, ADCY3, HUNK, CIMAP3, DISP2, PSD2, CXCL16, RIMBP2, CTTNBP2NL, PIGN, CCR1, VLDLR, IRAK3, SWAP70, GOLGA8B, SMTNL1, MCOLN2, FZD5, EPHB1, TTC39B, PLA2G4C, MAPK3, NUP42, TSPAN32, ABCA12, LRRC37A, PPIP5K2, FLT1, ZMPSTE24, SCRN2, STK38L, AKAP13, BCL2L14, TP53I3, DTHD1, C1QL3, AOAH, SLC12A7, P2RY12, PMS1, ACOT2, IRF6, MYLK4, GRIK5, MFSD6, DEPP1, THAP5, NTRK2, TXNDC16, CAMSAP3, SLAIN1, RPS6KA5, SPSB2, TTC32, WIPF1, TMEM52, FANCA, DNAI2, ADH6, PLEKHG5, MXRA7, BORCS8, IL4I1, GLT8D2, KYAT3, CD37, DEPDC1B, SNX16, ROR1, ARL11, CLCNKA, CHPF, MEST, CTSW, TMEM98, VAPB, TRIM66, MRPL28, SYNGR1, ROGDI, SH3YL1, TMT1A, ACTA2, POLR2J2, CCDC9, PLEC, AMACR, P2RX5, LY6G5C, TLE1, OGDH, TCP11, WDR86, DRC8, CPA2, AGMAT, DNAH6, MPP7, AP3S2, TP73, WDR18, ZNF354A, PROB1, TUBGCP2, ZNRF2, SLC41A1, ALDH7A1, POLI, GJC1, RNF43, TSEN2, APPL2, PUS7, NME6, EMP2, STPG3, MGST3, NPIPB4, TLN2, MCCC1, IL18, RWDD3, EIF2AK1, DLX1, ITGBL1, DEGS2, ASPDH, PRKRA, ARHGAP18, HLA-DRB1, TUBB2A, RBMS3, PHLDA2, ANKEF1, SCN11A, THEMIS2, RGPD8, OXTR, CDC42SE1, SPATC1L, LACC1, CCT6B, ZNF559, CD101, FAM86B1, RABAC1, LRIT3, APRT, FAM114A1, PLEKHG6, RET, TRIM4, LMNTD2, CBLN3, SSTR2, MYO3B, PIEZO2, CCDC144A, FRMD4B, UGT2B7, ZNF425, SLC36A4, CDH1, MGMT, DSCC1, CACUL1, CCL20, BLTP3A, TNFRSF13C, ADGRE2, COLEC11, UFSP1, COLEC12, CRACR2B, AKAP5, ARG2, CABYR, ORAI3, STAB2, PLEKHA1, IL17RE, SLC14A1, CLSTN1, CSNK2A2, MANF, MYBL2, SNX7, C3, PARD6B, ST3GAL4, TTC19, ZDHHC11B, HOXA1, ZNF514, CHMP4C, SLC13A4, SYCE3, ZNF37A, BCL7A, PPP1R3B, SLC22A7, ADRB1, C20orf96, TMEM204, PIDD1, ETS2, HEPHL1, CENPQ, UST, BBS9, ZNF486, CCDC167, PSMB9, HMHB1, RAMP1, PPT2, JPH1, COMTD1, CRYZ, ARV1, C6orf52, ECE1, MMUT, CES3, LIPH, ACY3, CAPG, TLE6, VCAN, TRAPPC4, UEVLD, ARHGAP40, POU3F1, SYNM, LRRC19, IFT70A, TRIOBP, SIGLEC14, UBASH3A, SLC24A1, TPCN2, CAPN12, ANXA3, PLAC8, CD244, ADCY9, TMEM108, TXLNB, FHAD1, GDE1, SPINK2, NCR3, GTPBP8, ANXA5, TENT4A, NLRC4, MUCL3, TAMM41, STOM, RHOT1, CLMN, HDHD5, HLA-A, WARS2, CTSH, FBXW8, AGO3, ZNF239, ARL15, CHRNB2, CPNE1, LGALS9C, GDF9, MAP4K4, ZNF492, TYW2, BCO2, CHRNB1, CPS1, GLIPR1L2, DENND2D, BCR, ZNF213, CHST6, WASF1, ESRRB, VSIR, SEMA3D, FDXR, BFSP2, UCP2, AP4M1, CCHCR1, ACSS1, YBEY, SLFN5, RBP5, TMEM81, NPIPB5, BKGD, BCAS4, LRRC45, GLB1, ZNF175, MORN4, SAMD12, ZNF266, NMNAT1, MSH4, PARP15, CCDC82, PRRX1, TMEM44, HABP4, SPTBN5, CCDC174, DNAJC18, ZNF574, ACP1, DMXL2, NUTM2A, SLC9A2, TLR6, TPK1, CXCR6, TCL1B, GPRC5A, CD151, NOC4L, FCHO2, ERMP1, NLRP4, ZNF626, SGSH, ZNF589, SMUG1, SUOX, CLNK, FLVCR1, GIMAP1, ZNF665, POLR1D, KCNQ4, ST6GALNAC2, PDK2, GLDC, CTSK, CR1L, CERS6, OGFOD3, RPS26, RTL10, CCP110, AIFM3, HIGD2A, ALDH9A1, GLYCTK, PRKACB, VARS2, EPCAM, ARHGEF40, FCRLA, PRKAR1B, INTS8, SENP7, EXOSC9, RAB23, TCERG1, UPF3A, BRD3, GSTM3, RAD51C, EFHC1, TPGS2, LZIC, OAS3, IFI44L, CIB2, MTUS1, FIBP, GET1, ECHDC2, RBM11, PPARG, PTHLH, TP53I13, TBC1D22A, CTSS, FAM53A, GPAT3, SMPD3, TMTC4, TNC, MYH11, TBKBP1, GSAP, HELB, SUSD2, TRMT61B, UBQLNL, LYST, MORN3, TPM2, STIM2, CEP89, FFAR1, IGF1R, SLC2A4, NRP2, RSPH1, HLA-C, PLD4, SLC2A13, PTGER4, COL1A2, LRRC25, PYROXD1, DRAM1, CHST10, TLR1, SLC31A1, MOCOS, FADS2, CLDN20, BATF3, TNFSF10, ZNF880, C1orf162, HSDL2, CDCP1, ST8SIA5, YIPF1, KDM4B, CELF2, ZFYVE28, SLC16A9, MINDY4, PYROXD2, MAN2C1, MMP7, MTARC1, MZT2A, LARGE1, CDK11A, NTNG1, KSR2, GSTCD, ZNF593, ASAH2B, PEAK3, CCDC74B, AMDHD1, SAMD10, D2HGDH, PTER, LRRC8B, RAB6B, FKBP7, GP6, ASAH2, NDUFS5, CLDN16, LRRC37A2, TMEM65, TGM5, LAPTM4B, EFCAB6, MLF1, ACSM3, JUN

Column: ddw061.nxml--Genes
Caption: by many weak associations in trans. Applying this algorithm to our eQTL data and **2**  Genes associated with quantitative traits by joint analysis of gene expression and GWAS dataTRIM14KCNK10ZFP57OVOL1CMAHIFT88NBPF20AL592284.1ADORA2BCLLU1OSCHI3L1GPR156PLXNA2MAATS1HAL
Genes (12): KCNK10, ZFP57, IFT88, OVOL1, PLXNA2, ADORA2B, NBPF20, GPR156, CFAP91, CHI3L1, HAL, TRIM14
